Paper: PMC11757849
Gene lists read by software from the paper's tables and supplementary files (Rummagene). Names were converted to human gene symbols, whatever the organism studied; row order is not kept.

Column: 18_2025_5590_MOESM1_ESM.xlsx-AP-MS_Caco2-C1orf115-Unnamed_0
Genes (426): AAAS, AARS1, ABLIM1, ACSL3, ACTB, ACTG1, ACTL8, ACTN1, ACTN4, ACTR2, ACTR3, AFG3L2, AGPS, AHCY, AHSA1, AIFM1, AKAP8L, ALDH1B1, ALDOA, AP2A1, AP2B1, AP2M1, ARPC1A, ARPC1B, ARPC2, ARPC4, ATAD3A, ATAD3B, ATIC, ATL3, ATP5F1A, ATP5F1B, ATP5F1C, ATP5MF, ATXN2L, BLMH, BOLA2, C1orf115, CAD, CAND1, CANX, CAPRIN1, CAPZA1, CAPZA2, CAPZB, CCDC47, CCDC61, CCDC80, CCT2, CCT3, CCT4, CCT5, CCT6A, CCT7, CCT8, CDC5L, CDK1, CEP131, CEP135, CGN, CHD1L, CKAP4, CLTC, CMAS, COPB1, COPB2, COPG1, CORO1C, CPEB4, CSE1L, CSNK1A1, CSTF3, CTNND1, CTTN, DAB2, DARS1, DAZAP1, DBN1, DCAF7, DDX1, DDX10, DDX17, DDX21, DDX5, DDX52, DDX6, DENND1A, DHX15, DHX9, DLST, DNAJA1, DNAJA3, DSC1, DSG1, DSP, DUSP11, DYNC1I2, EEF1G, EEF2, EFHD1, EFHD2, EFTUD2, EIF2S1, EIF3B, EIF3D, EIF3H, EIF4A3, EIF4G2, ELAVL1, ENO1, EPB41L5, ERGIC2, ESRP1, ETFA, EWSR1, FAF2, FAM120A, FAM168A, FARSA, FARSB, FAU, FBL, FCHO2, FOXO3, FRMD4A, FUT8, FXR1, G3BP2, GANAB, GAPDH, GART, GDI2, GLDC, GLYR1, GPI, GSE1, GSTP1, H1-2, H1-5, HDAC1, HDAC2, HIRA, HK2, HLTF, HNRNPA1, HNRNPA3, HNRNPC, HNRNPD, HNRNPF, HNRNPH1, HNRNPK, HNRNPL, HNRNPM, HNRNPU, HNRNPUL1, HSD17B4, HSP90AA1, HSP90AB1, HSP90B1, HSPA5, HSPA8, HSPA9, HSPB1, HSPD1, HSPH1, IARS2, IDH1, IGF2BP1, IGF2BP3, ILF3, IMMT, IMPDH2, IPO4, IPO7, JUP, KARS1, KDM1A, KHSRP, KIAA1328, KIF23, KPNA2, KPNB1, KRT1, LARP4, LBR, LDHA, LDHB, LETMD1, LIMA1, LMNA, LMNB1, LMO7, LRCH3, LRPPRC, LSM12, LUZP1, LYZ, LZTS3, MAGED1, MAP7, MAT2A, MATR3, MBOAT7, MCCC2, MCM3, MCM4, MCM5, MCM6, MCM7, MIB1, MOV10, MPRIP, MRPL16, MRPL19, MRPS21, MTHFD1, MYH10, MYH14, MYH9, MYL6, MYO1B, MYO1C, MYO1D, MYO5B, MYO6, NECAP1, NOA1, NONO, NOP2, NPEPPS, NPM1, NSUN2, NUCLEOLIN, NUFIP2, OPA1, P4HB, PABPC4, PAICS, PALM2AKAP2, PARP1, PCBP1, PCM1, PCMT1, PCNA, PDHB, PDIA3, PDIA6, PFKL, PFKP, PGAM5, PGK1, PHB2, PHGDH, PKM, PKP2, PKP3, PLEC, PNPLA2, POLDIP3, PPAT, PPIA, PPP1CA, PPP1R12A, PPP1R9B, PRDX1, PRDX2, PRMT1, PRMT5, PRPF19, PRPF6, PSMB5, PSMC1, PSMC6, PSMD11, PSMD2, PSMD6, PTBP1, PTPN2, RAB6A, RABL3, RACGAP1, RACK1, RAI14, RAN, RARS1, RB1CC1, RBBP4, RBBP7, RBM14, RBM39, RBM4, RBM47, RBM4B, RBM7, RFC5, RNH1, RPL10A, RPL11, RPL12, RPL13, RPL17, RPL19, RPL22, RPL23, RPL24, RPL27A, RPL28, RPL3, RPL37A, RPL4, RPL5, RPL7, RPL7A, RPL8, RPL9, RPN1, RPS11, RPS13, RPS14, RPS15A, RPS16, RPS18, RPS2, RPS20, RPS24, RPS29, RPS3, RPS3A, RPS6, RPS7, RPS8, RPS9, RPSA, RRM1, RTCB, RTKN, RUVBL2, SACK1D, SAMHD1, SEC13, SEC16A, SEC23B, SEC24C, SERBP1, SERPINB12, SERPINH1, SF1, SF3A1, SFPQ, SLC25A1, SLC25A11, SLC25A13, SLC25A3, SLC25A5, SLC2A1, SLC3A2, SLC7A5, SLTM, SMC2, SMN1, SNAP47, SNRPA, SNRPD1, SNRPE, SPTAN1, SRM, SRSF10, SRSF7, SSR3, STAT1, STAT3, STAU1, STON2, STRAP, SUCLG1, TAF15, TARDBP, TBC1D15, TBX3, TCP1, TECR, TFRC, TIMM50, TJP2, TJP3, TKT, TMOD3, TNPO1, TPI1, TPM3, TPM4, TRAP1, TRIM21, TRIM27, TRIM71, TSLIG3A, TUBA1B, TUBB2A, TUBB2B, TUBB6, TUFM, TWF1, UBA1, UBAP2, UBAP2L, UGDH, UNC45A, UPF1, UQCRC2, USP14, VCP, VDAC2, VDR, VIL1, WDR37, WDR5, XPO1, XRCC6, XRN2, YTHDF1, YTHDF2, YWHAE, YWHAZ, ZBTB2, ZC3HAV1, ZNF639

Column: 18_2025_5590_MOESM2_ESM.xlsx-DEGs_upregulated-Unnamed_0; 18_2025_5590_MOESM2_ESM.xlsx-DEGs_upregulated-Unnamed_1
Genes (8): ABCA1, C1orf115, CUBN, FGG, LIX1L, MAT1A, PDGFRA, SLC10A1

Column: 18_2025_5590_MOESM2_ESM.xlsx-DEGs_Downregulated-Unnamed_0; 18_2025_5590_MOESM2_ESM.xlsx-DEGs_Downregulated-Unnamed_1
Genes (8): CA9, FXYD3, LIME1, MME, SLC6A8, SPAG4, SPDYE5, ZNF653
